Paper: PMC8602352
Gene lists read by software from the paper's tables and supplementary files (Rummagene). Names were converted to human gene symbols, whatever the organism studied; row order is not kept.

Column: Data_Sheet_8.XLSX-RT-qPCR-Supplementary_Table_S5_Primers_used_for_RT-qPCR
Caption: expression level was calculated by the Ct (2–ΔΔCt) method. The primers are listed in **Supplementary Table S5**  Click here for additional data file
Genes (21): PITPNM2, MYL1, SFRP1, ABHD4, MYH7, DES, TNNC2, SLN, TNNI2, SOX9, SLC25A4, TNNC1, CYP1B1, SYPL2, HRH1, RAMP1, MYH4, BMP3, DKK2, MYOD1, GAPDH

Column: Data_Sheet_8.XLSX-ChIP-qPCR-Supplementary_Table_S5_Primers_used_for_ChIP-qPCR
Caption: expression level was calculated by the Ct (2–ΔΔCt) method. The primers are listed in **Supplementary Table S5**  Click here for additional data file
Genes (15): MYOD1, CYP1B1, MYL1, PITPNM2, HRH1, SLC25A4, SLN, SYPL2, RAMP1, ABHD4, KLF5, TNNC1, MYH4, WNT10B, DES

Column: Data_Sheet_6.XLSX-HDEGs_TPM-Unnamed_1
Caption: H3K27me3, and their H3K27me3 level in the promoter was negatively correlated with gene expression (**Supplementary Table S7**)  Click here for additional data file
Genes (850): ENAH, COL3A1, SORBS2, DYRK3, ATP5F1A, CPLANE1, MLXIPL, SSUH2, TVP23A, ATP2A2, MYOZ2, SYT13, HACD1, IRAG1, SLC35D1, NDUFS4, TMEM143, EFCC1, CNKSR1, LRRC39, SORCS3, HSDL2, ACACA, NASP, GLS2, SP7, CFL2, GNAQ, DUSP2, DES, LAG3, PCDH8, SCARF1, SERPINF1, KLHL21, ATG4A, MARCHF10, SULT1A3, MYL3, HCK, PSTPIP1, PLIN5, MSX1, KLHL24, ITGB1BP2, ICA1, CRYAB, NPL, CNN3, ECHDC2, VGF, PLD5, DOK4, S100A11, UNC5C, CFD, ATL1, CKAP5, MYEF2, ACOT4, NFKBIA, LRRC17, SLC25A4, MGAM, FUNDC2, LAIR1, EPB41L1, ZC3HAV1L, FKBP5, KIRREL3, CD4, LRP11, TMEM134, HCN3, UBXN11, DOCK3, CYP1B1, TYMS, PRR36, HPS6, PLPP2, NKG7, OLFM2, FBP2, RUFY3, IGSF11, GAL3ST1, EPOR, INAVA, LRRC7, KLHL32, SKAP1, CEP135, VMO1, ACO2, RGS5, PRICKLE2, MYL11, SLC38A4, XPR1, ZC2HC1B, ENTPD7, TMEM9, NXNL2, CAB39L, CACNB2, CCNB1, CNNM2, DMXL2, FGF1, C12orf56, CFAP70, B2M, RFTN1, SRL, MARCHF1, PLK4, ABI2, ANGPTL4, ADGRF3, MYO3B, MT1X, CD109, MKX, UBE2C, LMOD2, ADGRF4, MYCT1, SPHKAP, ENO3, MMP17, LAX1, SLC35D4, GRAMD1C, IL17C, CCDC30, CNNM1, DNA2, SLC4A10, FBXO40, GJC2, PROKR2, MPZ, PINK1, TWF2, FERMT1, PYGB, NFKB2, BMERB1, NKAIN1, STEAP1, GPR162, SLN, CMTM4, SLC60A1, STYXL2, RBL1, SEMA4D, MACROH2A2, CACNB1, MYBPC1, IRF8, MYH13, SLC60A2, UBAP2, GPR157, NEK6, ASB4, NIPA1, KREMEN1, RAD23A, ZNF618, ADA, PGCKA1, AMPD1, CECR2, CHRNE, VSTM1, IFTAP, PKP3, TPM1, RAD9B, ACOT7, NEXN, C5, SOD2, MPP2, SEMA6C, SNX22, BLM, ST8SIA6, NMRK2, GLDC, RNF125, SGCA, POPDC3, HBB, MAGIX, DRAM1, CPE, CCR5, ZSCAN23, SLC30A3, CFAP68, PHYH, PCDHAC2, ZKSCAN7, SSX2IP, HMMR, LAMA1, STX1B, DIRAS2, LIMA1, MAP9, IRF5, GPR161, AQP9, SLC8B1, RETSAT, RDH12, IGF2BP2, COL17A1, GNAO1, KRT4, NR5A2, CCL14, MCU, NPAS1, ZNF268, TECRL, IFI35, SCD, CILP, STRBP, NSG1, FGFR2, RAB7B, SEPTIN3, NRIP2, ASIC1, STIL, SAMHD1, CXXC5, PGM2L1, IRAG2, RAI14, OLFML2A, PDE4A, SLC44A3, KIAA1958, HRH1, MYOM3, ZNF385A, FHOD3, ZNF641, CSF1R, CD34, TFR2, HMGCR, PYGO1, COL26A1, LSMEM2, FOSB, DNAAF4, HSPB1, PARVB, SOX13, CCSER1, ANKRD23, TMEM108, ROBO1, MCC, ACOX2, ZNF438, SCT, CDK14, TDRD12, RGN, SHF, CACNA1E, SUCLG1, ANXA11, AKAP19, USP2, LIPC, QPRT, MASTL, FGL2, CENPF, TTC38, GPT2, PADI2, PLCXD3, SLF1, MYOT, ODAD2, KAT2B, F2RL2, OSTN, ARAF, CPS1, B3GNT2, PCP4L1, NTF4, SQLE, PEAR1, CXADR, MIB1, ACSS2, ACKR4, S100A6, KBTBD6, PDE4DIP, UQCC6, ITM2B, BICC1, FOXP4, SLC43A2, ZNF77, COQ9, AQP11, FRMPD4, MDGA2, PRLR, CAND1, MATN4, CALHM5, TMEM100, ADAMTSL4, OTUD3, EMC9, CDH20, MTF2, DNAH10, ACKR3, ART4, KDM1B, COL1A2, PXN, SLC38A3, FAM131B, COQ7, CCN4, RDH16, FDPS, BHLHE40, PMEL, TNNC1, FAM43B, PDE4B, MGST2, NENF, MDN1, TRPC3, GADD45B, TPT1, ADORA3, DNAJC6, PPL, PLXDC1, PORCN, LRRC10B, DTNA, RTN2, KIF11, RAMP1, KIAA1549, TSTD1, SEMA3E, KIF19, NFAT5, ASB9, GJA4, OSBPL3, UQCRFS1, TPI1, C1orf115, COX4I1, NR3C1, SDC1, ANK1, LMTK3, CBX2, CD68, CDC34, GRIP1, ANKRD39, SLPI, TSPAN13, ITGA7, CCDC180, DIPK1C, ALAS1, NSD3, TMEM67, FABP4, TRNP1, ALPK1, CACNG6, SCG3, BTBD1, PITPNM2, DYNC2H1, CNMD, POLQ, FLOT1, DKK3, ROBO3, EVI2B, FLT1, SNX32, OSR1, ANKRD24, TUBE1, SRGAP3, ZBTB7B, SCUBE1, NEURL1, ALDH18A1, CNTN4, APAF1, EZH1, FASTKD1, NLRP3, TSPAN33, CASP8AP2, KIF23, RASAL2, PDE4D, NTF3, OGDH, FAM169A, GCK, JPH4, FHL1, PCGF5, MAP1LC3C, APTX, GRM7, ALB, NDUFB3, BSN, KLB, HBM, MILR1, KCTD6, IFNGR1, NHSL3, PACSIN1, SMPDL3B, LRRC36, MYCL, PTX3, RTKN2, SLC16A3, GPR63, CSF2RB, PAQR7, MPC2, MEGF11, SYPL2, SH2B1, PTPDC1, LRRN2, COX5B, VANGL2, PSD2, HS3ST1, COCH, AP5B1, NBEA, NDUFAB1, MARCKSL1, SMARCC1, PDE1C, NR1D1, FHL5, KGD4, SYN2, B3GALNT1, STAC2, CA3, MSANTD3-TMEFF1, CD37, AKAP1, NTM, STIM1, NGFR, TSPAN15, ELOVL2, PLVAP, SLC7A10, RASGRP3, EPOP, GRIN2B, DUSP1, DISP2, TMOD2, ROBO2, FADS1, PIEZO2, ADM, GATA2, TMEM120B, RNF6, VIM, PHYHIP, MACF1, TXNDC16, IL21R, RAP1GAP, CLVS1, TRAK1, RHPN1, LDLR, C20orf96, GSTM3, BEST3, SREBF2, ABAT, LRP10, MAPK3, RAP1GAP2, SMYD1, PCSK1N, CEBPB, SH3D19, PRRT4, KERA, EML6, KCNJ16, SHANK3, TLCD4, GLRB, TUBA4A, NDUFB2, SLC31A2, NTNG1, CSRNP3, BICDL1, OR51E1, ZFHX4, PHACTR3, KIF5C, DPY19L3, CASP10, RTN4, CTNNA3, ECH1, SFRP1, CPT1C, PHKG1, HHAT, CDCP1, ETS1, EPHA4, CD151, KANK3, CCDC181, CLMP, SPINT2, SCRN3, PRICKLE3, ENDOD1, MMACHC, NOTCH4, MTUS1, DPP4, PLEKHA7, MYL1, ANLN, TAS1R1, LRRC49, ITGB4, ZDHHC23, HAP1, CCDC88A, GOT1, VWF, SRSF12, ECSIT, DAPK1, SLC19A2, ARHGAP44, ATP5MC1, KIFC1, APOF, TAOK1, SLC37A3, CACNB4, PHLPP2, KCNH3, MMS22L, IRF2, ARMH4, PARPBP, MYL4, PHLDA1, MGP, SEMA3F, LLGL2, DDC, RFX2, LRP8, ADGRB3, CKAP2, SYNC, SEMA5A, TMEM150C, CELSR3, USP34, CKM, CCDC107, DDO, BAIAP2L2, CYC1, CDH18, NFKBIZ, PRSS8, CHST2, TLCD5, MARCHF2, CHP2, SHTN1, PTK2B, MRPL24, CNTN1, RAB15, TREM2, BAIAP2L1, BMAL1, GFM1, CNKSR2, MME, PPP2R2B, RCC1, GBX1, GNB4, FSTL3, ARMH3, LRRC59, IDH2, TDRKH, WLS, ZNF614, MTHFD2L, FZD5, ABCB9, RBP7, TMEM106A, ACAT1, ZSWIM5, LRRIQ1, MTTP, PECAM1, NDUFV1, FADS3, CYCS, IGFBP7, ABHD4, ATP1A2, MYO1F, FLVCR1, FMNL2, DAB1, TMEM154, EPB41L3, ATAD5, RASGRP2, GEM, RCAN2, PLD1, SEC23A, CUBN, C5AR1, RAP1GDS1, PRND, GSTA4, FEZ1, LRFN4, RBM46, HOGA1, PRRT3, CTSL, TSNAXIP1, KLHL33, RAB11FIP4, CA14, GHSR, TSPYL5, PTPMT1, RARRES2, MCM6, SHANK2, CD86, SLC15A3, ID4, IGSF6, ADRA1D, TUBA1B, HSD11B1, MSMO1, HIBADH, CAPN3, MPZL3, TCAP, CEBPD, TMED8, PAPPA, AOPEP, ASB12, CCDC112, NEU3, MYH7, ROBO4, AKT2, GUCD1, TIA1, TCEA3, MAG, DPP6, BIN1, TNFSF15, TXLNB, RHCG, DHCR24, PRKCB, RETREG1, TACO1, CAMK2B, ACAA2, TNFRSF21, MCFD2, KIF27, ACTC1, HEYL, CRLS1, HSPA5, KAT6B, TRIM46, OXCT1, PLEC, COX5A, TTC28, ARNT2, CYSLTR2, AK1, ZNF510, ZNF660, YPEL1, SLC6A4, TIMM8B, PLAT, ARHGAP32, NT5DC2, MGARP, ARHGAP9, GRID2IP, HHEX, HRAS, BAMBI, HOMER2, SLITRK1, NR4A1, APOD, MAP3K13, PMFBP1, LPL, PGM1, ACADVL, KRT14, FBXO39, FYB1, LAMA3, TOX3, FLOT2, PBX4, VCAN, PRRG2, ALPK2, ADAMTS6, CSRP3, PPIP5K2, CENPT, PDE1A, TCP11L2, ESPL1, SH2B3, MUSK, RUBCNL, TMEM161B, KLF10, SNRNP70, CCN3, IER3, SCUBE3, KCNAB1, ITGB6, ANGPTL6, KLHDC9, SLC4A8, CHRDL2, MNS1, PCSK9, PSD3, HSBP1L1, DKK2, GINM1, BCL2L14, TPM2, TTPAL, ADRB1, LRRC25, TRDN, MTFR2, NWD1, PLLP, CEMIP, STXBP1, PFKM, TRAF3IP2, TRIM2, PPP1R14C, SACK1F, DLGAP3, EML5, SLC39A10, ZNF454, KLF5, MYCBPAP, CD163, AK3, VIT, ARID3A, SAMD14, TRPV2, CDK15, NUDT19, CDK1, SDHD, COL23A1, SDHB, GGT5, PPM1E, SPRED3, FANCM, OBSCN, CHGB, COL15A1, BEX3

Column: Data_Sheet_3.XLSX-Sheet1-Supplementary_Table_S3_Expression_level_of_mRNA_with_dymatical_change_during_embryonic_muscle_development
Caption: d65 to d90, whereas 23 genes drastically changed between 33 days and 65 days (**Supplementary Table S3**)  Click here for additional data file
Genes (17): FABP7, WNT6, KCNQ4, EDIL3, FABP4, PRPH, TUBB4A, ASB5, DNER, HOXB8, CNTN2, ECM1, CAVIN4, TMOD4, HMCN2, SCN4A, APCDD1L
